Paper: PMC6592036
Gene lists read by software from the paper's tables and supplementary files (Rummagene). Names were converted to human gene symbols, whatever the organism studied; row order is not kept.

Column: v1.xml-Table_1-Gene
Genes (10): EYA1, EYA2, EYA3, EYA4, SIX1, SIX2, SIX3, SIX4, SIX5, SIX6
